Paper: PMC4590755
Gene lists read by software from the paper's tables and supplementary files (Rummagene). Names were converted to human gene symbols, whatever the organism studied; row order is not kept.

Column: ehp.1408909.nxml--Gene
Caption: **Table 4**  Association between arsenic metabolism phenotypes and candidate SNPs with associations reported in prior studiesDMA%GSTO1-1TaiwanGSTO2-2rs156697CHDHrs7626693MTRRGLRXPRDX2rs12151144bDNMTTXNRD2Apex1GSTM1ArgentinaGSTT1MTHFRrs1801131GSTP1CBSrs4920037DNMT1DNMT3Bap-Values are based on a linear mixed regression model (GEMMA) to account for relatedness; adjustments include sex, age, and genotyping batch. bUsing rs2241807 data as a proxy of rs9001 (r2 = 0.81); rs10427027, rs5748485, and rs11672909 are proxies for rs12151144, rs5746847, and rs2228612 (r2 = 1.0); r2 values are based on HapMap GIH data. cNo data on tag SNPs was available for rs1801394, rs3822751, rs1130409, and rs234709.
Genes (12): GSTP1, CBS, PRDX2, TXNRD2, MTHFR, GLRX, MTRR, CHDH, DNMT1, DNMT3B, GSTM1, GSTT1
